Paper: PMC12764594
Source: Rummagene, which extracts columns of genes from supplementary tables. Genes are given as human symbols even where the study used another organism, and not in the table's order.

Column: 41598_2025_29284_MOESM1_ESM.pdf-6-ID; 41598_2025_29284_MOESM1_ESM.pdf-8-ID; 41598_2025_29284_MOESM1_ESM.pdf-15-Unnamed_0
Genes (10): C7 PLAC8 SUPT20H C6 C2 C4A C5 C3 C9 C12orf57

Column: 41598_2025_29284_MOESM1_ESM.pdf-11-C5
Genes (6): SUPT20H C6 C12orf57 C9 C7 PLAC8

Column: 41598_2025_29284_MOESM1_ESM.pdf-13-ID
Genes (5): C5 C2 C3 C4A C6

Column: 41598_2025_29284_MOESM1_ESM.pdf-14-Unnamed_0
Genes (5): C7 PLAC8 SUPT20H C12orf57 C9
